Paper: PMC10292018 (part 1 of 2)
Gene lists read by software from the paper's tables and supplementary files (Rummagene). Names were converted to human gene symbols, whatever the organism studied; row order is not kept.

Column: Table3.XLSX-BEAS_A549_to_Reactome-Unnamed_3
Caption: Click here for additional data file
Genes (899): SOD1, HINT1, NACA, ATP5F1B, RNASET2, NIBAN2, SPTBN1, IDH1, PFAS, SEC13, MYOF, RPS24, ILF3, TMED7, BSG, CS, DPYSL2, CMBL, PLOD2, TPD52L2, HSD17B4, HSPA5, G6PD, DDB1, PGM1, ACAT1, LASP1, NUCB2, TMPO, P4HB, PCMT1, RPL30, IMPDH2, TSN, TST, RPS6KA3, PEBP1, CYB5B, COX5B, PLCB3, TM9SF3, TUFM, NUCLEOLIN, SRI, TWF1, CANX, SF3B2, RTRAF, RPL14, CAPNS1, MYDGF, HPRT1, NOP56, CES1, SERPINB6, SNRPB, RPL36, LDHB, PRPF8, HMGB1, RPL7, RPS9, KHSRP, NDRG1, PCNA, DSP, CPPED1, HSPA4, COMT, ZYX, UBE2I, CCT4, EFHD2, LONP1, RPL24, AKR1B10, DRG1, LETM1, SARNP, PEPD, PSMB1, ARF4, PRKCSH, DDX21, GART, OXCT1, FLNC, TPM1, EIF3B, PSMA1, ACTN1, PRPF19, PPA2, SKP1, ELOB, PSMC4, OLA1, HNRNPUL2, TOP1, HACD3, PRDX6, USP14, NME1, DSTN, PYGB, DNM2, UQCRC1, RPL27A, FAH, TPT1, RPL12, RPL11, SRP9, RRBP1, RACK1, FUS, ERMP1, TXNDC17, DDX3X, CKB, PDHB, DHCR24, AK1, LMNB2, PSMD5, P4HA1, EIF3C, PSMA5, CPNE1, ATP5F1A, NAMPT, ALYREF, CNDP2, CDC42, STT3A, ACSL3, SOD2, NOP58, GMDS, PSAT1, KRT18, HNRNPL, PPA1, EIF4A1, PHB2, CORO1C, ACP1, OGDH, AKR1C2, ADK, DLD, SUPT16H, GSTM3, S100A10, HNRNPU, MVP, SF3B3, PSMC5, CSNK2A3, VDAC2, RPS13, H2AZ2, CCT3, SYNCRIP, TUBA1C, CAPN1, SEC61G, H2AX, TF, XPOT, LGALS3, DECR1, ACTN4, FH, GARS1, GLS, COPB2, ALDH18A1, RCN1, SNRPD1, ALDH2, EEF1B2, HNRNPK, SDHA, VSNL1, PDHA1, CLINT1, PSMB4, TPM3, HNRNPDL, EIF3F, ST13, EEF2, RPL32, HSD17B10, RTN4, RAD23B, GSTP1, RPSA, LMAN1, TMT1A, IPO7, RPL8, USP5, SSR1, IMMT, AARS1, XYLB, PSME1, HADHB, KRT8, NME2, GGH, DYNC1H1, SULT1A4, RPS20, RPL22, PPP1CB, RBP4, HSD17B12, EWSR1, GCLC, ACADVL, MYL12A, CYP2S1, EIF4B, ANP32A, C1QBP, PAFAH1B2, VCL, DLAT, SEC23A, CCT7, RPL17, RPL13A, PSMD11, FDFT1, ACAA1, PSMC2, HNRNPUL1, VAT1, PRKDC, LGALS4, WDR77, ANXA6, GPI, SORD, DYNLL2, RPL26L1, PTGES2, TIMM13, IGF2BP2, DBI, SF3A1, G3BP2, TUBB2A, RPLP0, MYH10, MATR3, CYB5R3, EIF4G2, RPS8, CSE1L, TALDO1, MIF, COX5A, RAB2A, FLNB, ALDOA, LAMP2, H2AC18, HBA1, SNRPD2, SFN, IDI1, RPL10A, ATP5PD, ECHS1, HM13, TMED2, WDR1, ECPAS, ERP29, HDGF, ESD, RPS17, ETFB, VDAC3, RSL1D1, CTSB, PSMC1, CAPZB, PCBP2, IQGAP1, PAFAH1B3, IQGAP2, PC, UBE2L3, SUCLG2, MTHFD1, HARS1, NQO1, EPHX1, SEC11A, PSMB7, RPL18, RALY, CACYBP, RAC1, MTTP, TUBB, RAB21, PHPT1, FASN, GAR1, DDX17, LRPPRC, RPL10, STAU1, ITGA2, EEF1E1, HSPD1, CAP1, FIS1, NUCB1, CALM3, SEPTIN9, SPR, NOP2, RNPEP, PSMD14, ACTR2, UTRN, PGK1, PSMA7, CLIC4, DIAPH1, FSCN1, SERPINH1, MGST1, PGRMC2, LMNA, DDX39B, LGALS3BP, RPL9, FAM162A, CHCHD3, GSR, AFG3L2, GDI2, NHERF1, CLTA, CTTN, GSN, FLNA, AKR1C3, PPP2R1A, PMPCA, HDLBP, CMPK1, AKR1A1, AK3, HNRNPH1, PSAP, ECI2, U2AF1, UGP2, DHRS2, YWHAE, CTNNB1, ATP5MK, CAND1, RAN, GAPDH, CAT, EEF1A2, RPS11, ADH5, SRSF9, BAX, MAPK1, ESYT1, RTCB, PHGDH, SLC16A3, FABP5, HSP90AA1, LMAN2, PYCR1, RPN2, SLC25A5, KRT1, PRDX3, ACY1, KHDRBS1, CFL1, CRYZ, APMAP, DDT, SSR4, SEC22B, WARS1, ACTR3, RPL18A, BCAP31, TCP1, HIBADH, CASP6, ETHE1, PPIA, ATP1B1, GSPT1, ELAVL1, CALR, PRXL2A, RPS5, PDAP1, MSN, AFP, PNP, EIF2S1, TXNDC5, RPL27, TOMM70, ATP1A1, ABCB1, PSMD2, TRIM28, VCP, DBN1, NPM1, EZR, ANXA1, YWHAH, RDX, EPPK1, SRSF3, KLC1, HNRNPC, DHCR7, ALDH7A1, SLC25A11, IDH3A, SEPTIN11, RPS2, CTSD, U2AF2, EIF5A, SCP2, DARS1, HMGB2, COPZ1, CALU, EIF5B, CALB2, OCIAD2, S100P, RPS4X, CNN2, PTBP1, PTGES3, XRCC6, HADHA, PSMD1, RPS27A, UGDH, CARHSP1, UGT1A1, GLOD4, TNPO1, TXN, CYB5A, TBL2, SERBP1, NANS, RPL37A, PSME2, MDH2, RCC1, ACADM, UBE2V1, DPYSL3, PSMC6, RPN1, EIF4G1, PCYOX1, BLVRB, MARS1, NSF, SNRPA1, EFTUD2, RPS14, STIP1, TRIM25, SFXN1, RAB6A, RPL38, ACSL4, PSMD13, IPO5, HSPA9, RPL23, YWHAG, PARK7, SLC25A24, IGF2BP1, USO1, ALDOC, VIL1, SERPINB5, MYO6, CAPG, PSMB5, HNRNPM, AHNAK, FDPS, HMGB3, SAFB, RPS18, SRM, RPS29, SURF4, MYL6, APRT, PSMA2, VPS35, NOLC1, GCN1, CYP27A1, SQOR, TAGLN2, MTCH2, YWHAZ, H2BC14, NAP1L1, PRDX4, GFPT1, SF3B1, CBX3, TARDBP, TFRC, ACLY, ATP2A2, SLC3A2, EPRS1, PLPBP, RPL28, EEF1G, CDV3, DHX15, RPL19, HNRNPA3, UGGT1, S100A6, RPS19, QDPR, S100A11, SF3A3, PLS3, PKM, COPG1, CSTB, CTNND1, ACTR1A, CCT6A, PSMB3, PCBD1, DNM1L, MLEC, PDCD5, TKFC, MAPRE1, RPS16, YWHAQ, PPIB, AIFM1, ATP5F1C, IARS1, ECI1, KRT10, TOMM40, GLO1, DPY30, KRT2, S100A14, TIMM44, SEC61B, CLIC1, VARS1, LARS1, PTMA, LAP3, NASP, UQCRC2, RNH1, CAPN2, ASRGL1, PLEC, TPD52, TUBB4B, HADH, ARPC2, POTEI, GSTO1, MANF, COX7A2, ACAA2, NDUFS1, EIF5, PDCD6IP, POR, SND1, RPLP1, RPS3A, COASY, RUVBL2, COPB1, PDIA6, G3BP1, ILF2, PFN2, PRDX1, APEH, TMED10, HEXB, HMGCL, SERPINB1, RPL3, FKBP3, CKAP4, UGT1A6, RPRD1B, DLST, LDHA, MARCKS, LRRC59, ATP5PO, HSP90AB1, PGD, GSTK1, IDH2, CERS2, SLIRP, GPA33, PLIN3, GALM, IPO9, EIF3E, AK4, RPS3, ITGB1, RALA, SRP14, HNRNPA2B1, GUK1, ACTC1, ACOT13, PDXK, SEC31A, VIM, COX4I1, MGST3, XPO1, ABAT, ANP32B, ACTB, MOGS, SARS1, MRPL12, EIF4A3, ALDH1B1, RAB7A, KRT73, PRPS2, HSPE1, EML4, CAVIN1, PABPC1, CBR1, RBM14, PDZK1, SLC38A2, PSPH, IVD, ISOC1, NDUFS3, ACO1, ZCCHC3, DDX1, SSB, TUBB6, LGALS1, NARS1, GFUS, MAP4, STRAP, PDIA3, ATP5F1D, HNRNPF, ALDH1A1, LBR, QARS1, AGR2, FARSB, RPS12, PSMB2, RARS1, CCT5, RAB10, SSRP1, PFKP, RBMX, STOML2, RPL13, MYH9, EEF1A1, TBCA, PAICS, RPS10, ME1, CYCS, TPM4, ACAT2, DDX6, SRSF1, SPTAN1, RPL21, H1-5, PSMA6, PLS1, SNRPD3, EIF2S3, API5, PCBP1, ALB, DHX9, MMS19, SFPQ, LGALS7, ALDH3A2, RUVBL1, GLUD1, ACOT7, SLC25A3, PFN1, HYOU1, SLC25A13, SRRT, ADIRF, TKT, PSMD12, RPL23A, PRDX2, GLRX3, CCT8, PDIA4, PGRMC1, FUBP1, LTA4H, BASP1, PFKL, PRDX5, FTH1, CCT2, SHMT2, DCXR, ATP5PB, PICALM, SRSF7, RPLP2, GANAB, COPA, HSPB1, RPL4, AHCY, RPS21, HSP90B1, ASGR1, H3C15, YWHAB, LMNB1, ABHD10, GLRX, AK2, DDOST, PHB1, RPL5, NDUFAB1, RPL15, PEG3, ASS1, S100A1, SEC61A1, RPL7A, KRT9, MTHFD1L, KRT19, TTC38, SNRNP70, SCFD1, CNP, VDAC1, ANXA5, YARS1, HNRNPAB, ARF1, XRCC5, MACROH2A1, SCARB2, CDC37, EEF1D, APEX1, NONO, HSPA8, RPS26, ALDH4A1, AKR1B1, KARS1, AGMAT, PSMD3, CLTC, PA2G4, RPS6, HIP1, ARCN1, SLC2A3, ATIC, ANXA2, UPP1, CPOX, ACO2, CYC1, S100A16, SET, ANXA11, RBBP4, YBX1, CNPY2, TRAP1, FBL, MYBBP1A, RPS25, ENO1, ETFA, SLC2A1, TPI1, EIF6, SLC25A1, GMPS, MDH1, PGAM1, EPCAM, HNRNPA0, PRMT5, ACADSB, TXNRD1, NPEPPS, BAG2, PRKAR2A, KPNB1, GOT2, ATP5MG, RPL6, RAP1B, GOT1, PCK2, SULT2A1, UBA1, HSPH1, ERO1A, PARP1, TARS1, HNRNPR, ANXA4, PPL, HSPA1B, CAD, HNRNPA1, PSMC3, CKMT1A, DNAJA2, ECH1, H4C1, RPS7, MT-CO2, NUMA1, ME2, NUDC, SSBP1, ANP32E, ABRACL, VAPA, PABPN1, FABP1, PSMA3, IARS2, TES, NDUFV1, XPNPEP1

Column: Table3.XLSX-Path_Enrich_Anal_results-Unnamed_9
Caption: Click here for additional data file
Genes (33): DDX39B, XYLB, ECHS1, H1-5, PGAM1, ATP5F1A, GSTK1, ARF4, PSME2, RPS27A, ECI1, GSR, GSTP1, SRRT, TUBA1C, IMMT, PSMD2, SFN, SCP2, EIF5, MT-CO2, RPLP1, PSMD5, DLD, DYNLL2, FLNA, CS, LARS1, LETM1, ACTB, UQCRC1, MYL6, ATIC

Column: Table3.XLSX-Path_Enrich_Anal_results-Unnamed_10
Caption: Click here for additional data file
Genes (39): EIF4B, MT-CO2, FLNA, RPLP0, ACTB, HEXB, SRRT, SFN, ATP5F1A, HSP90AB1, ERO1A, ATP5F1B, EIF3E, ACADM, RPLP1, CYB5R3, KARS1, KPNB1, PMPCA, ARF1, CCT3, HACD3, PSMC1, PSMD2, MDH1, AK1, YWHAE, ACTN1, DECR1, SRSF3, ECI1, MRPL12, DPYSL2, IQGAP1, SLC16A3, DLD, PSMD3, GMPS, RPS27A

Column: Table3.XLSX-Path_Enrich_Anal_results-Unnamed_11
Caption: Click here for additional data file
Genes (44): DYNLL2, RAD23B, H3C15, RPLP2, PGAM1, HSP90AA1, MDH2, EIF5, SRSF3, EIF3E, ACTN4, IARS2, UPP1, SRSF7, YWHAB, UQCRC2, PSMD3, P4HB, PSMD1, EIF4B, ME1, LTA4H, IARS1, CDC42, AK2, DNM1L, IQGAP2, SULT1A4, DECR1, ACADM, CCT3, ACO2, CCT2, FH, PHB2, COX4I1, RPLP0, CAPZB, PAICS, EIF3F, ATP5F1B, HADHB, ATP5PD, PSMD2

Column: Table3.XLSX-Path_Enrich_Anal_results-Unnamed_12
Caption: Click here for additional data file
Genes (47): RPLP2, PAFAH1B3, DPYSL3, EEF1A1, SRP9, GSTM3, SRSF7, HADHB, PGK1, PSMD1, BSG, COX4I1, DSP, CCT8, AK4, RPS27A, SFN, H2AZ2, IARS1, SLC25A13, ACADM, CS, HSP90AA1, GANAB, TAGLN2, CCT2, DLST, ATP5PB, CYCS, PAICS, EIF3C, HADHA, YWHAQ, PHB1, GSTO1, FASN, ARCN1, RPLP1, EIF3F, IQGAP1, ATP5PD, EIF3E, COX5B, PPA1, RAC1, CAD, SRSF9

Column: Table3.XLSX-Path_Enrich_Anal_results-Unnamed_13
Caption: Click here for additional data file
Genes (55): SPTAN1, CCT7, PSME1, DYNLL2, APRT, ATP5PB, ECHS1, GSTO1, MDH2, ARCN1, CYC1, AARS1, RAP1B, NDUFAB1, RPS27A, EML4, ETFA, ACTR1A, AFG3L2, YWHAG, GLRX, EIF3B, KARS1, IQGAP2, EIF3F, APEH, FUS, PPA2, EIF3C, TF, CTTN, RAC1, HADHA, MOGS, PSMD3, LARS1, EEF2, PAFAH1B2, EIF4B, PDHA1, RPL23A, GOT1, COX5A, CAPZB, CCT8, NOP56, ATP5F1C, PLIN3, PFAS, DLD, CAT, SRSF9, MDH1, HADH, RPLP0

Column: Table3.XLSX-Path_Enrich_Anal_results-Unnamed_14
Caption: Click here for additional data file
Genes (59): MDH2, VDAC3, LDHB, EIF4A3, RPS3, PPA1, GOT2, GART, ARCN1, CYB5R3, BCAP31, ACTR1A, NOP58, HNRNPDL, ACO2, YWHAH, ACLY, TXNRD1, CAD, CCT7, HSD17B10, RPL23A, PSME1, RPLP2, PSME2, EIF5B, GSPT1, GSTP1, SRSF1, ACADVL, CCT5, SEC22B, CALR, EIF3C, PARK7, PPP1CB, DDOST, PSMD1, ATP5F1C, ETFB, YWHAE, DYNC1H1, HARS1, CALU, TIMM44, ETHE1, FH, EIF3E, EIF3B, G6PD, RPS27A, SLC16A3, RPL27A, ACAA2, H3C15, PSMC1, FUS, SOD2, ATP5F1D

Column: Table3.XLSX-Path_Enrich_Anal_results-Unnamed_15
Caption: Click here for additional data file
Genes (67): YWHAB, ACO2, CAPZB, ATP5PO, VDAC2, SRSF1, CANX, LDHA, CYCS, EIF4B, GSPT1, IARS1, RPS2, COX5B, ATP5F1D, MYL6, HSPH1, IQGAP1, TXN, AARS1, SPTAN1, PSMA5, U2AF1, EIF3B, NOP56, YWHAZ, SFN, CCT4, ARF1, FLNA, TKFC, MYH10, RPL26L1, TIMM13, SOD1, SLC25A1, ABCB1, DLST, HMGB2, HPRT1, PSME2, LAMP2, CCT5, EIF3F, RPL27A, SRP9, EIF4A1, LTA4H, PSME1, PRKAR2A, CDC42, IMPDH2, ME2, HSPA1B, SET, EPRS1, RPL23A, RPLP1, CAP1, ACOT13, GCN1, SEC23A, HSP90AB1, EIF3E, DYNLL2, GFPT1, TUBA1C

Column: Table3.XLSX-Path_Enrich_Anal_results-Unnamed_16
Caption: Click here for additional data file
Genes (63): HSPA8, HEXB, ATP5PO, RPL26L1, MDH2, ATP5MG, TCP1, EEF1E1, DYNC1H1, TUBB2A, PSMA5, ACOT7, EEF1B2, PPIA, RPS9, HSD17B12, GLO1, PSMA6, DDB1, VCP, NOP58, GUK1, U2AF2, KARS1, RPLP0, EIF3C, MYH9, EIF4A1, EIF3F, SDHA, RPLP1, ME1, STIP1, PGK1, SEC31A, DYNLL2, COX5A, PABPC1, SEC22B, PRDX3, GAPDH, HARS1, CCT4, H1-5, RPL23A, EEF1A1, IQGAP2, ARPC2, PSME1, CAPZB, VDAC1, U2AF1, SET, RPL4, YWHAE, HMGB1, PSME2, CYB5B, RPL27A, P4HB, TALDO1, ADK, YWHAQ

Column: Table3.XLSX-Path_Enrich_Anal_results-Unnamed_17
Caption: Click here for additional data file
Genes (62): STOML2, SLC25A11, SLC16A3, CCT6A, DDX21, RPS3, RPLP1, TCP1, RPL23A, CHCHD3, CES1, TALDO1, EPRS1, YWHAG, ACTR1A, TOMM70, RPS7, RPL26L1, U2AF2, EEF1A1, EIF3E, PSMA3, RPLP2, PRDX2, PFAS, EIF3C, VCL, SURF4, MIF, RAD23B, DNAJA2, TUBA1C, PSMA5, RPL4, PABPC1, LMNB1, CYB5R3, GOT1, NME2, GSTO1, EIF3B, OGDH, PSME2, DYNLL2, SRP14, RPL5, NDUFAB1, GARS1, HNRNPA1, ME2, RPS27A, PDHB, TMED10, PSMA6, ECI1, HADHB, PRKCSH, ITGB1, YWHAB, RPLP0, PGAM1, TUBB2A

Column: Table3.XLSX-Path_Enrich_Anal_results-Unnamed_18
Caption: Click here for additional data file
Genes (55): RPL30, PTGES3, SDHA, PSMA5, ACTR3, PSMA3, YWHAH, HADHA, HNRNPA2B1, PRKAR2A, PSMA1, ECI2, ATP5MG, TUBB4B, LTA4H, RPL26L1, HNRNPA1, ACTR1A, LGALS3BP, GART, BSG, RPS2, ACO2, PLEC, EEF1A2, DYNLL2, GOT2, TCP1, SLC25A13, PRDX5, YARS1, IDH3A, UGGT1, ACY1, COPZ1, EIF3F, RPL27A, PSMA6, YWHAQ, VDAC1, DDOST, NME1, TOMM40, RPS8, MIF, SPTAN1, HNRNPA0, RPLP2, EEF1E1, RPL5, RPL4, APEH, EIF3B, SEC61A1, RPLP0

Column: Table3.XLSX-Path_Enrich_Anal_results-Unnamed_19
Caption: Click here for additional data file
Genes (56): MLEC, RPL26L1, RPLP1, PSMA5, VIM, SEC22B, EIF3C, TUBB6, HSPA9, HNRNPA0, EEF1G, PRDX1, DYNC1H1, GARS1, PSMA1, RPL4, RPL30, CYC1, YWHAZ, ATP5F1A, USO1, EIF4A1, PSMA2, DDX21, COX4I1, TUBB4B, GSR, PPIA, HNRNPA2B1, SEC13, YWHAG, PC, RPLP2, PSMA6, RPL5, ACTR2, SDHA, EEF1E1, DECR1, HNRNPA3, CANX, AKR1A1, RPL3, RPS9, VARS1, RPS5, SOD1, EEF2, PSMA3, HSPA8, SLC25A1, DLAT, SUCLG2, HEXB, HADH, CMPK1

Column: Table3.XLSX-Path_Enrich_Anal_results-Unnamed_20
Caption: Click here for additional data file
Genes (53): RPS7, PSMA7, EIF4A3, PSMA1, ACADM, CNN2, SPTBN1, SEC23A, RPL32, PGM1, ANXA5, DARS1, AK1, PPIA, RPLP0, PSMA2, RPL27A, RPL4, EIF3B, PGAM1, GSN, CCT6A, ACADVL, RPL5, PRDX6, ATP5F1B, DYNLL2, AHCY, HNRNPA2B1, HNRNPA3, PSMA3, PDHA1, H2BC14, CDC42, RPL30, YARS1, NDUFV1, RPL26L1, PCK2, YWHAH, RPL3, TMED10, RPS6, EEF1D, DYNC1H1, IDH2, TUBB6, PAFAH1B2, PSMA6, PDIA3, EIF5B, ETFA, PSMA5

Column: Table3.XLSX-Path_Enrich_Anal_results-Unnamed_21
Caption: Click here for additional data file
Genes (51): CCT6A, AK2, RPSA, GCLC, TMED2, GSTP1, RPLP2, EIF4A3, DARS1, GAPDH, COPZ1, PSMA6, PSMA1, DBI, PSMA7, RPL8, MSN, YWHAZ, GANAB, PSMB7, TMED10, H2AC18, CHCHD3, SEC13, WARS1, DDOST, PABPC1, LMNA, RPL5, RPL4, ETFB, HSD17B4, PSMA5, CNN2, CFL1, RPL26L1, GSR, CYCS, EIF4A1, LDHB, RPL3, PPIA, RPL32, SNRPD2, RPL30, RPS8, PSMA3, VARS1, ENO1, PSMA2, H2AZ2

Column: Table3.XLSX-Path_Enrich_Anal_results-Unnamed_22
Caption: Click here for additional data file
Genes (48): SNRPD1, PSMA6, ACTB, NDUFS3, LDHA, RPL5, LMNB1, GLS, PSMA3, IARS2, ENO1, CTNNB1, MOGS, RPL27A, LAMP2, ME1, PPP1CB, SNRPD2, RPS5, RPL30, PSMA7, RPL8, PSMA5, PSMB4, RPL9, RPS14, KLC1, PSMB7, RPL3, RPL32, MSN, SULT2A1, PSMA2, TXNRD1, COPZ1, DARS1, SLC25A11, HSPA9, TMED7, H3C15, GPI, CNN2, AK4, AKR1C3, RPL4, PSMA1, TARS1, RPL26L1

Column: Table3.XLSX-Path_Enrich_Anal_results-Unnamed_23
Caption: Click here for additional data file
Genes (49): HSPD1, RPL5, NDUFAB1, PSMA2, RPL6, RAB6A, GPI, H4C1, PSMA6, SNRPD3, CASP6, WARS1, RPL26L1, RPS6, GLRX, RPS17, RPL3, PABPC1, ADH5, PSMB7, RALA, COPG1, RPL4, LMNB1, FARSB, RPL30, PSAP, PSMB5, OGDH, RPL8, PSMB4, RAC1, PSMB1, PSMA3, USO1, PRDX2, TXN, ME2, NDUFS1, PSMA7, TPI1, RPL9, PSMA1, RPL32, SLC25A13, IARS1, MSN, SEC31A, SNRPD1

Column: Table3.XLSX-Path_Enrich_Anal_results-Unnamed_24
Caption: Click here for additional data file
Genes (46): RPL6, SOD2, PSMA1, LMAN1, RPL32, SNRPD3, PSMB7, PSMA2, MYH10, PSMB4, LRPPRC, PSMB2, PRDX5, RPL8, ALDOC, BSG, TXNRD1, TPI1, LMNB1, ABHD10, TARS1, RPL30, RPL26L1, RPL9, RARS1, RPL4, NSF, DHX9, PSMA7, SEC13, ALB, RPL7, EIF4B, CALR, RPL5, TMED2, RALA, PRPS2, PSMC3, PSMA3, RPL3, GLO1, PSMB5, ACAA2, RPSA, RPS16

Column: Table3.XLSX-Path_Enrich_Anal_results-Unnamed_25
Caption: Click here for additional data file
Genes (47): COX5B, RPL30, RPL32, FARSB, RPL9, RPL5, PSMB5, RPL6, LMAN2, PCBP1, RPL23A, RALA, SOD1, IDH3A, PSMA2, IMPDH2, CTTN, RPL7, ACTR1A, H3C15, PRDX1, ESD, RPL4, DHX9, COPB2, ALDOA, PKM, RPL36, WDR1, PSMB2, MYH9, RPL3, PC, RPS19, SOD2, PSMB3, ACAA1, DLD, SARS1, FABP5, EIF4G1, RPL8, PSMB7, PSMB4, PSMA1, TRAP1, TMED7

Column: Table3.XLSX-Path_Enrich_Anal_results-Unnamed_26
Caption: Click here for additional data file
Genes (46): PSMB2, TALDO1, SOD1, RPS14, GPI, SCFD1, PSMB3, RPL30, COX5A, SOD2, EIF3E, RPL32, RPL3, H3C15, RPL8, ATP5F1A, RPL6, QARS1, COPA, UGT1A1, ECHS1, RPL5, PFKL, RPL7, RPL38, HNRNPF, PSMB4, PDHB, GSTP1, PFN1, PSMB5, RPS18, PAFAH1B2, PSMB1, RPL36, PCBP2, COPG1, RARS1, DYNC1H1, PCBP1, PSMA2, PNP, RPL9, PSMC2, ACOT13, NANS

Column: Table3.XLSX-Path_Enrich_Anal_results-Unnamed_27
Caption: Click here for additional data file
Genes (46): SPTBN1, RPS27A, YWHAE, PSMA7, PSMC5, APEH, RPL21, UGT1A6, PSMB4, ATP5F1B, RPS11, RPL36, ANXA2, RPL6, GSR, SARS1, PCBP2, KARS1, PSMB2, HNRNPF, RPL38, SPTAN1, EIF3F, RPL30, RPS17, RPL32, COPB1, SOD1, PFKP, RPL7, NARS1, MANF, NDUFAB1, PCK2, PSMB5, RPL9, PSMB3, RPL3, TXN, ACOT7, GSTP1, RPL8, NSF, SUCLG2, PSMB1, DHX15

Column: Table3.XLSX-Path_Enrich_Anal_results-Unnamed_28
Caption: Click here for additional data file
Genes (45): CMBL, ATP5PD, VDAC1, DLST, PSMB5, RPL23, QARS1, PSMB2, AKR1B1, RPS27A, PSMB7, LRPPRC, GUK1, MARS1, ACLY, RPL6, PSMA7, ANXA2, HADHB, RPL36, PSMC5, YWHAB, DHX15, HNRNPF, RPS10, SEC13, RPL38, EIF3C, RPL32, OLA1, RPL7, RPL21, SDHA, RPL8, TMED2, PSMC6, COPB2, PSMB3, RPL9, RPS16, HNRNPA2B1, PPP2R1A, TCP1, PSMB1, RPL3

Column: Table3.XLSX-Path_Enrich_Anal_results-Unnamed_29
Caption: Click here for additional data file
Genes (44): TCP1, H3C15, ANXA2, CYP27A1, NME2, COPA, SEC13, CYC1, ATP5PB, HNRNPUL1, RPL23, TMED7, RPL8, PSMC5, EIF3B, KPNB1, PSMB7, RPS13, RPL36, PSMB3, RPL21, PSMB1, CANX, PSMA7, RPL32, PSMC6, RPS27A, NARS1, RPL7, RPL6, DLAT, PSMB4, PSMB2, TXNRD1, ALDOA, RPL38, RPL9, PSMC3, YWHAQ, CFL1, RPS19, RPL22, ALDOC, HADHA

Column: Table3.XLSX-Path_Enrich_Anal_results-Unnamed_30
Caption: Click here for additional data file
Genes (44): HSPA5, RPL6, TXN, RPS12, RPL21, PABPN1, ALDOA, PSMB5, DYNC1H1, IDH2, ATP5F1C, PSMB4, PSMC5, RPL8, MARS1, SNRPA1, PSMB1, AKR1A1, COPB1, CFL1, RPL24, RAP1B, PSMC4, HNRNPA2B1, COPG1, RPS27A, PSMC6, EIF4A1, PSMB7, NME1, NDUFV1, PSMB3, RPL9, PSMC3, TCP1, RPL38, POR, RPL36, RPL23, RPL22, RPS18, YWHAG, RPL7, ACSL4

Column: Table3.XLSX-Path_Enrich_Anal_results-Unnamed_31
Caption: Click here for additional data file
Genes (39): MGST3, SNRPA1, PSMB5, PDHA1, YWHAH, RPS26, TXNDC5, ACSL3, HNRNPU, PSMC3, RPL24, PSMC5, RPS27A, RPL7, RPL9, RPL23, RPL22, PPA2, NSF, VCP, PSMC6, PSMB2, RPL6, PSMC4, HSPA9, PSMB4, G6PD, CMPK1, RPL27, HNRNPUL1, RPL38, FLNA, RPS11, CFL1, PSMB1, RPL36, PSMC1, ATP5F1D, RPL21

Column: Table3.XLSX-Path_Enrich_Anal_results-Unnamed_32
Caption: Click here for additional data file
Genes (37): ATP5PO, RPL24, CYCS, SNRPA1, HSPA9, PSMC6, PABPN1, PSMB5, EEF2, RPS27A, RPL7, PSMC2, PPA1, RPL28, RPL38, RPL27, RPL36, PSMB3, PSMC5, PSMC4, YWHAZ, RPL21, FLNB, RPS10, TMED10, CBR1, RPS25, RPL22, HNRNPR, RPL6, PSMB2, COPB2, MGST1, PSMC3, RPL23, ENO1, PSMC1

Column: Table3.XLSX-Path_Enrich_Anal_results-Unnamed_33
Caption: Click here for additional data file
Genes (37): RPL36, AARS1, RPL10, RPL21, HSPA9, RPL38, RPS29, STT3A, NDUFS3, CYP2S1, PSMD12, RPL28, PSMC2, PTGES2, RPL24, H2BC14, HSP90AB1, PSMB2, RPS27A, HNRNPU, PSMB1, ATP5MG, PSMB3, PSMC5, COPA, PSMC3, PSMC1, PSMC4, RPL27, RPL23, RPL22, RPS13, PSMC6, RPL7, HNRNPL, SRM, GPI

Column: Table3.XLSX-Path_Enrich_Anal_results-Unnamed_34
Caption: Click here for additional data file
Genes (45): HSP90AB1, RPL24, PTGES3, PYGB, PSMB1, RPS20, HNRNPR, LGALS3, RPL38, NDUFS1, RPL27, UBE2V1, HNRNPM, PSMC5, GSPT1, RPL12, PGM1, RPL21, H2AC18, RPL10, RPS27A, RPL28, RPL22, RPL36, PSMD11, RUVBL1, PSMB3, PPIA, P4HB, SEC22B, PSMC3, PSMC4, RPS12, PCNA, PSMD12, RAC1, PSMC2, PSMC1, PSMC6, PABPC1, COPB1, CDC42, PRKCSH, UGDH, RPL23

Column: Table3.XLSX-Path_Enrich_Anal_results-Unnamed_35
Caption: Click here for additional data file
Genes (46): RAP1B, RPL28, HARS1, UBE2V1, H2AZ2, RPS27A, RPL23, RUVBL1, PTGES3, RPL38, HNRNPK, RPS26, ACTB, P4HB, RPL11, PSMD11, RPL21, NUDC, SEC13, PSMC5, PSMC1, PSMC6, CALR, PSMB1, RPS21, PSMC2, RPL24, TPI1, PSMD14, IGF2BP1, RPL22, PABPC1, VCP, HADH, PSMC4, RPL10, SARNP, DSP, LDHB, RPL27, RPN2, HSP90AA1, PSMD12, PSMC3, RAD23B, RPL12

Column: Table3.XLSX-Path_Enrich_Anal_results-Unnamed_36
Caption: Click here for additional data file
Genes (46): SPTAN1, DYNC1H1, PSMD13, PSMC2, EPRS1, LDHA, RAC1, PSMC4, RPN1, ALDH3A2, RPL24, PSMD12, VCP, CDC42, PSMC5, PSMC6, PSMD14, RPL27, ACTR2, RPS25, KHSRP, HNRNPF, RPL10, PPP1CB, GAR1, RPS27A, RPL21, H2AZ2, ACTB, RPL12, HNRNPL, RPS3, PSMC1, RPS24, LGALS3, ACTR1A, RPL11, RPL28, COMT, PSMD11, RPL22, SEC13, KPNB1, PSMC3, TKT, RPL23

Column: Table3.XLSX-Path_Enrich_Anal_results-Unnamed_37
Caption: Click here for additional data file
Genes (42): PSMC3, RCC1, PEBP1, RPL12, RPL23A, PSMC2, RPL27, CFL1, PSMD12, ASGR1, RPL22, RPL14, ACADVL, TRIM25, HNRNPC, PGD, IGF2BP1, NQO1, PSMC6, HNRNPM, EIF2S1, DYNC1H1, RPL27A, RPS3, PSMC4, PSMD13, KPNB1, RPL24, CNDP2, RPL11, HSP90AA1, RPS29, RPL23, RPL28, RAC1, RPN2, RPL10, OGDH, PSMD14, CKMT1A, PSMC1, PSMD11

Column: Table3.XLSX-Path_Enrich_Anal_results-Unnamed_38
Caption: Click here for additional data file
Genes (47): RPL24, VCP, RPL13, CDC42, EIF2S3, DBI, DNM1L, HNRNPK, COPZ1, PSMD14, RPS3, PSMC1, PABPC1, RPL11, RPS20, CTNNB1, SKP1, RAC1, GAR1, KLC1, TMPO, PSMC2, RNASET2, RBBP4, LRPPRC, PSMC5, PSMD12, AGMAT, PSMD13, PPP2R1A, RPN1, PSMC3, RPL22, ELOB, RPL28, EPHX1, FSCN1, YWHAZ, RPL12, RPL14, PSMC4, VCL, PSMD11, SORD, EIF4A3, RPL27, SF3B2

Column: Table3.XLSX-Path_Enrich_Anal_results-Unnamed_39
Caption: Click here for additional data file
Genes (48): ALDH2, RPL28, RPL23A, PSMD14, RPL27, DSP, RPS4X, YWHAE, PKM, RPL11, HNRNPF, PSMC2, PSMC1, SF3B3, SPTAN1, SEC13, CLTC, PPP2R1A, NQO1, CAND1, PSMC6, SKP1, RPS2, RPS3, RPL14, RBBP4, RPL13, PSMD12, PSMD13, PSMD11, RPL10, GSPT1, EEF1E1, RPS21, HSP90B1, USO1, SSR1, PSMC4, RBM14, DDOST, VAPA, KPNB1, H2BC14, FABP5, RPL24, EIF4G1, GLO1, HMGB1

Column: Table3.XLSX-Path_Enrich_Anal_results-Unnamed_40
Caption: Click here for additional data file
Genes (51): SEC61A1, PFKL, GARS1, SKP1, RPS2, LMAN1, ELOB, PSMC1, H2BC14, RPL13, H4C1, NUMA1, SSR4, RPS24, RPL27A, RPL27, RPS3A, PSMD13, RAP1B, RPL10, H2AC18, ATP2A2, PSMC2, SF3B1, PSMC4, SPTAN1, PSMD11, RPL14, RPS3, YWHAB, PEBP1, ALDH1A1, PSMD14, HNRNPC, EIF2S1, RPL12, EIF4A3, CTNNB1, HSPA8, RPL28, LGALS3, DYNC1H1, PSMC3, RPL15, PPP2R1A, CLTA, FSCN1, IDH3A, MAPK1, MAPRE1, HSP90AB1

Column: Table3.XLSX-Path_Enrich_Anal_results-Unnamed_41
Caption: Click here for additional data file
Genes (49): SF3A3, RPL13, RPL12, EIF2S3, YWHAB, YWHAQ, H2AC18, YARS1, SKP1, VCL, SEC61G, YWHAZ, PSMD14, HSPB1, UTRN, PLCB3, GSPT1, PSMD13, PABPC1, RPL11, RPL14, RPL28, BCAP31, NUDC, PSMC4, KPNB1, XPO1, PSMD12, PFKP, HNRNPDL, PSMC1, NUMA1, LMAN2, DPY30, USP5, PDHB, SF3B2, UGP2, PFN1, RPL15, RPL10, HSP90AA1, ARPC2, EIF2S1, CPNE1, MAPK1, PSMC2, RPL18, RPS2

Column: Table3.XLSX-Path_Enrich_Anal_results-Unnamed_42
Caption: Click here for additional data file
Genes (41): MIF, HSPB1, RPL10, SUCLG2, RPS2, PSMC1, PPP2R1A, PSMC2, RPL15, PSMD13, H2AZ2, SF3A1, RPL18, ARPC2, RPL13, SRP14, SF3B3, ALDH1B1, H2BC14, HSP90AA1, RPL11, PFN1, ITGB1, ERO1A, PFN2, SEC61B, PSMD12, VDAC3, RPL27A, RPS3, UGGT1, RPL17, HSP90B1, EIF2S3, RPL12, PSMD11, YWHAE, YWHAG, YWHAZ, BAX, H4C1
